Paper: PMC7434902
Gene lists read by software from the paper's tables and supplementary files (Rummagene). Names were converted to human gene symbols, whatever the organism studied; row order is not kept.

Column: 41598_2020_Article_70787.nxml--KIF11_interactor
Caption: differently regulated than primary cilia in non-neoplastic cells, we next wanted to investigate whether KIF**1**  KIF11 associated primary cilia proteinsKIF5B/Kinesin-1HSPA8SPTAN1FLNAIPO5MYH10SF3B2PKMSF3A1HSP90AB1EFTUD2EEF1A1ATP2A2CLTCSEPT2SEPT9DCTN1EXOC4ANXA1ATP2B4GSNCTNNB1HSP90B1HK1TUBA1BHSP90AA1TUBB4BDNM2CASKTUBBTUBA1A
Genes (29): DCTN1, EEF1A1, SF3A1, EFTUD2, CTNNB1, TUBB4B, SF3B2, TUBA1A, HSP90AA1, DNM2, ATP2B4, SEPTIN9, CLTC, ANXA1, TUBB, CASK, HSP90AB1, ATP2A2, IPO5, EXOC4, SPTAN1, HSPA8, GSN, FLNA, MYH10, PKM, TUBA1B, HSP90B1, HK1
